Paper: PMC4917679
Gene lists read by software from the paper's tables and supplementary files (Rummagene). Names were converted to human gene symbols, whatever the organism studied; row order is not kept.

Column: v1.xml-Table_1-Category
Genes (16): APOBEC3F, APOBEC3G, CEBPB, EHMT2, ETS1, KMT2E, KMT5A, LEF1, SETD1A, SETD1B, SETD3, SETDB1, SETMAR, SMYD2, SMYD4, TRIM22

Column: v1.xml-Table_3-Protein_Hub
Genes (14): ATM, BCL2, CDK2, E2F3, EP300, EZH2, HDAC3, MYC, PTPN6, SMAD3, SP3, STAT1, TCEAL1, ZAP70
